Paper: PMC11091321
Gene lists read by software from the paper's tables and supplementary files (Rummagene). Names were converted to human gene symbols, whatever the organism studied; row order is not kept.

Column: DataSheet_1.docx-0-HOX_Genes
Genes (32): HOXA1, HOXA11, HOXA13, HOXA3, HOXA5, HOXA6, HOXA7, HOXA9, HOXB13, HOXB2, HOXB3, HOXB4, HOXB5, HOXB7, HOXB8, HOXB9, HOXC10, HOXC12, HOXC13, HOXC4, HOXC5, HOXC6, HOXC8, HOXC9, HOXD1, HOXD10, HOXD11, HOXD12, HOXD13, HOXD3, HOXD8, HOXD9

Column: DataSheet_1.docx-0-FOX_Genes
Genes (21): FOXA1, FOXB1, FOXB2, FOXC1, FOXD1, FOXD2, FOXD3, FOXG1, FOXH1, FOXI2, FOXI3, FOXJ1, FOXJ2, FOXJ3, FOXL2NB, FOXN2, FOXN4, FOXO3, FOXP2, FOXP3, FOXQ1

Column: DataSheet_1.docx-1-Upregulated
Genes (856): AAMP, ABHD12, ABI1, ACADVL, ACD, ACKR2, ACLY, ACO2, ACSL4, ACSS1, ACVRL1, ADAM15, ADAMTS1, ADAMTS15, ADAMTS5, ADAMTSL4, ADD1, ADGRD1, ADISSP, ADRA2C, AGFG2, AGPAT2, AGTRAP, AHCYL1, AHNAK, AIP, AK7, AKAP12, AKNA, AKT1S1, ALAD, ALDH4A1, ALDH6A1, ALDOA, ALG12, ALKBH5, ALKBH7, AMMECR1L, ANAPC2, ANG, ANKRD23, ANKRD27, ANKRD33B, ANKRD37, ANKRD39, ANO10, ANXA4, AP1S3, AP2A1, AP3D1, AQP3, ARF5, ARFGAP2, ARFRP1, ARHGAP1, ARHGAP20, ARHGAP21, ARHGEF35, ARL2BP, ARL6IP6, ARMC6, ARNT, ARPC3, ARRDC1, ARSD, ASPSCR1, ATG13, ATG2A, ATG4B, ATG9B, ATP11A, ATP1A1, ATP5F1D, ATP5F1E, ATP5MK, ATP5PD, ATP6V0B, ATP6V0D1, ATP6V0E1, ATP7B, ATXN7L3, AVPI1, BACH2, BARX2, BCAT2, BCL2L1, BCL3, BCL6, BCR, BICD2, BKGD, BNIP3L, BRMS1, BROX, BSDC1, BSG, BTG2, C19orf25, C1orf21, C1orf35, C2CD4B, C6orf120, C7orf57, C8orf82, C9, CACNB1, CALCOCO2, CALHM2, CAMTA2, CAP1, CARD9, CARMIL1, CASP9, CASZ1, CATSPERG, CBX4, CBX7, CCDC159, CCN3, CCNL1, CD151, CD46, CD55, CDC34, CDC37, CDC42BPB, CDC42EP4, CDIPT, CDK9, CDR2L, CDS2, CEBPD, CEMP1, CEP126, CEP170B, CEP68, CFAP300, CFDP1, CFLAR, CHKA, CHMP2A, CHMP6, CHPF, CHRD, CHST12, CHST3, CHSY3, CIB1, CILP, CIPC, CIRBP, CITED2, CKB, CLBA1, CLCF1, CLDN3, CLDN4, CLEC3B, CLPP, CLXN, CNDP2, CNNM3, CNOT11, CNOT12, CNPPD1, CNTROB, COL18A1, COL4A1, COL5A3, COMP, COPS7A, COQ8A, CORO6, COX4I1, COX6B1, COX8A, CPEB2, CRB3, CRCP, CRELD2, CRY2, CRYAB, CSNK1D, CSRNP1, CST3, CTDSP1, CTDSP2, CTSA, CUL4A, CXCL14, CXXC5, CYB561, CYB5R2, CYBC1, CYP4B1, CYP4F11, CYSTM1, D2HGDH, DAB2IP, DAZAP2, DCAKD, DCDC2B, DCPS, DCUN1D2, DCXR, DDAH1, DDI2, DDIT3, DDIT4, DDX54, DEDD, DESI1, DGKD, DHPS, DHTKD1, DICER1, DIP2A, DMRTA1, DNAAF9, DNAH2, DNAH9, DNAJB2, DNAJC1, DNAJC15, DNM2, DOCK9, DPH1, DSCAML1, DUS1L, DUSP1, DUSP23, DUSP3, DUSP4, DVL1, DYNC2LI1, DYNLRB1, DYNLT1, EBF2, EIF1, EIF2D, EIF4E2, ELL, ELL2, ELOB, ELOVL1, EMC2, EML3, EMP2, ENTPD6, EOLA1, ERLN, ERN1, ESYT2, ETS2, EVA1C, EXOSC7, EZH1, EZR, F3, FAIM, FAM114A1, FAM131A, FAM13A, FAM3A, FAM3C, FARP2, FARSA, FBRS, FBXL16, FBXL8, FBXW5, FBXW7, FGGY, FHIP1B, FKBP2, FKBP5, FLNB, FLT3LG, FLVCR2, FMO5, FOSL2, FOXO3, FRAT2, FRMD8, FRS3, FTH1, FUZ, FYN, GABARAPL1, GAD1, GALNT4, GAPDH, GAREM1, GARNL3, GATA6, GCAT, GCNT4, GDF15, GGT1, GJC2, GLCCI1, GLUD1, GLYR1, GMNN, GMPPA, GNB2, GOT1, GPBAR1, GPR108, GPR137, GPR146, GPR155, GPX4, GUCD1, GUCY1B1, GUK1, GYS1, H1-0, H2AC6, H2BC21, H3-3B, H4C15, HADHB, HAGH, HAND2, HDAC11, HDAC5, HDLBP, HEBP2, HECTD3, HERPUD1, HEXIM1, HEY1, HGS, HGSNAT, HIF1A, HIPK3, HMGCR, HNRNPF, HOOK2, HOXB2, HOXB4, HOXB5, HOXB7, HPS6, HPSE, HS6ST1, HSD11B2, HSD17B11, HSF4, HSPB1, ID2, ID4, IFNGR1, IL10RB, IL15RA, IL1R1, IL5RA, IL6ST, INKA2, INPP5A, INPPL1, INSRR, IP6K3, IRF2, IRS2, IRX3, IRX5, ITGB8, ITPKC, ITPR1, ITPRID2, ITSN1, IZUMO4, JAG1, JMJD6, JOSD1, JPT2, JUN, JUNB, KANK1, KAT2B, KBTBD3, KCND3, KCNIP1, KCTD21, KDM3A, KEAP1, KIAA0513, KIFC2, KLF4, KLF6, KLF9, KLHL21, KMT5A, KMT5C, LCN12, LHFPL3, LIMS3, LIMS4, LIN37, LNX2, LONP1, LPCAT3, LPIN2, LRATD2, LRP10, LRRC1, LRRC41, LRRC73, LTAP1, LTO1, LYPD3, LYSMD1, LZTR1, MAEA, MAF1, MAFF, MAP2K7, MAP3K12, MAP3K14, MAP3K8, MAPK12, MAPK14, MATCAP2, MATN2, MAVS, MCL1, MCUR1, MED25, MED9, MEF2A, MEF2D, MEPCE, MERTK, METTL27, MIB2, MKNK2, MKRN1, MLX, MMS19, MNT, MOB3A, MOGAT1, MPC1, MPND, MRPL55, MRPS2, MRTFA, MSMO1, MST1R, MTARC1, MTCH1, MTHFR, MTMR3, MTR, MTUS1, MUC1, MUS81, MXD4, MXRA7, MYC, MYL12B, MYL3, MYL6, MYO9A, NABP1, NADK, NAMPT, NAPA, NBEAL2, NCOA2, NDRG1, NDRG2, NEK6, NEURL2, NFE2L1, NFIL3, NFKBIA, NHERF1, NHERF2, NID1, NME3, NNMT, NOP53, NPC1, NPDC1, NR2C1, NR2F6, NR4A2, NRAS, NRBF2, NUCB1, NUDT16L1, NUP153, NUP85, OGA, OGDH, ORMDL2, OSBPL5, OSER1, OSR2, OTUB1, OXSR1, P2RX4, P4HA1, P4HA2, P4HB, PALM, PAN2, PARD6B, PAX9, PC, PCBP3, PCGF1, PCSK6, PDCD6IP, PDCL, PDK2, PDPK1, PEF1, PEMT, PER1, PER2, PGLS, PHKA2, PHLDB1, PIAS4, PIGS, PIM3, PIN1, PITPNM1, PITPNM2, PKP3, PLA2G7, PLCD1, PLCL1, PLEC, PLEKHG3, PLOD3, PMVK, PNKD, PNMT, PNPLA2, PNPLA8, POLD4, POLR1D, POLR2I, POLR2L, POPDC3, PPM1B, PPP1CA, PPP1CB, PPP1R13L, PPP1R15B, PPP1R1B, PPP1R3D, PPP1R3G, PPP1R7, PPP2R1A, PPP2R5A, PRDM8, PRDX5, PRKAG2, PRKAR2A, PRRT2, PRUNE2, PRXL2A, PSAT1, PSENEN, PSMB4, PSMD8, PSPH, PTGDS, PTGER2, PTH1R, PTPN3, PYY, RAB40C, RAB5B, RAB9A, RAD9A, RALA, RASA4B, RASD1, RBM39, RC3H2, RCE1, RECQL5, REEP6, RELA, RERG, RETREG2, RETREG3, REV3L, RGL3, RGS9BP, RMC1, RMND5A, RNF125, RNF227, RNPEPL1, ROM1, ROPN1L, RPL10, RPL12, RPL18A, RPL8, RPN1, RPRM, RPS6KB2, RPUSD1, RRAS, RREB1, RSPH3, RSRP1, RUVBL2, S100A1, S100A10, S100A13, SAFB, SAMD13, SAMD4A, SAP30BP, SECISBP2L, SELENOW, SEPHS2, SERAC1, SERINC5, SERPING1, SERTAD1, SERTAD3, SESN1, SETD3, SF3A2, SF3B5, SFMBT2, SH2D3A, SH3BGRL2, SH3BGRL3, SH3BP5L, SH3GLB2, SHISA3, SHROOM1, SIK1, SLC12A2, SLC19A2, SLC22A3, SLC25A25, SLC25A29, SLC25A38, SLC25A45, SLC26A8, SLC2A1, SLC2A8, SLC30A1, SLC30A2, SLC35A4, SLC38A2, SLC3A1, SLC43A1, SLC46A2, SLC4A7, SLC50A1, SLC66A2, SLC6A6, SLCO4A1, SLF2, SMIM14, SMIM29, SMIM5, SMPD1, SNAPC2, SNRNP35, SNRNP70, SNX21, SNX25, SNX32, SNX7, SP5, SPACA9, SPAG6, SPAG8, SPATA13, SPATA25, SPATA9, SPINT1, SPINT2, SPRYD3, SQLE, SQOR, SREBF1, SREBF2, SRGAP2, SRGAP2B, SRGAP2C, SSNA1, ST3GAL1, STAT3, STAT6, STBD1, STK32C, STK35, STK40, STOM, STON1, STUB1, STX5, SULF2, SUN1, SYNE3, SYNGR1, SYVN1, TAF6L, TAGLN2, TAPBPL, TBC1D16, TBC1D17, TBC1D22A, TBC1D8, TBCB, TBX2, TEKT1, TENT5A, TFPI2, TGFBR2, THAP4, THAP7, THBS3, TIGD2, TIMM13, TIPARP, TLCD1, TLE1, TLL1, TMBIM6, TMCO6, TMED5, TMEM120A, TMEM134, TMEM150A, TMEM165, TMEM179B, TMEM181, TMEM184A, TMEM187, TMEM205, TMEM222, TMEM50A, TMEM59, TMEM63C, TMEM92, TMEM9B, TMOD3, TMSB10, TMTC1, TMUB1, TNFRSF1A, TNS2, TOB1, TOB2, TOLLIP, TOM1, TOM1L2, TP53INP1, TP53INP2, TPCN1, TPGS1, TPK1, TPPP3, TPRG1, TPT1, TRABD, TRADD, TRAPPC1, TRAPPC6A, TRIM35, TRIM8, TRIOBP, TRIP10, TRMT1, TRMT10A, TRMT112, TSC2, TSC22D4, TSHZ1, TSKS, TSLIG3C, TSPAN13, TST, TUBB4B, TUT7, TXNDC11, TYSND1, UAP1, UBA52, UBALD1, UBC, UBE2H, UBE2M, UBL4A, UBR4, UBXN6, UCKL1, UGP2, ULK1, ULK3, USP25, USP47, USP9X, VPS13C, VPS4B, WARS1, WASF2, WASHC2A, WASHC4, WBP2, WDR1, WDR24, WDR25, WDR27, WDR82, WDR83OS, WDR97, WHRN, WIPI1, WSB2, XPO6, YARS2, YBX3, YWHAZ, ZBTB42, ZBTB7B, ZBTB7C, ZC3H12A, ZCCHC2, ZDHHC11B, ZDHHC12, ZDHHC3, ZER1, ZFAND5, ZFP36, ZFTRAF1, ZMYND19, ZNF263, ZNF276, ZNF394, ZNF487, ZNF57, ZNF652, ZNF672, ZNF768, ZNF775, ZNF783, ZNHIT1, ZZEF1

Column: DataSheet_1.docx-1-Downregulated
Genes (610): ABI2, ACAA2, ACACB, ACP5, ACTL6A, ACTRT3, ACVR1, ADAM17, ADAMTS19, ADAMTS3, ADAR, ADGRV1, ADO, AGAP2, AHI1, ALMS1, ANKIB1, ANKMY2, ANKRD50, ANLN, ANO6, ANP32A, ANTXR1, APMAP, APOBEC3C, APP, ARHGAP28, ARHGEF40, ARL15, ARL3, ARMH4, ARRB2, ASPH, ASPHD2, ATP2B1, ATP6V1E2, ATRN, ATRNL1, AURKB, AUTS2, B3GNT9, B4GAT1, BAG2, BAMBI, BAZ1B, BCL11A, BCL11B, BCL2L11, BCL9, BEND6, BFSP1, BHLHE41, BICD1, BLMH, BLOC1S6, BMI1, BMP7, BMPR2, BNC2, BRCA2, BRD10, BTN3A1, BZW1, CA11, CALML4, CALU, CAMK2N1, CAND1, CAPRIN2, CASP2, CAV1, CBL, CBX2, CBX3, CBX5, CCDC171, CCDC18, CCDC77, CCDC88A, CCN1, CCND1, CCND2, CCNE2, CCT6B, CDC25C, CDC40, CDC45, CDCA2, CDCA3, CDCA4, CDH2, CENPN, CEP135, CEP57, CEP76, CHD3, CHD4, CHD8, CHD9, CKS1B, CMTM6, CNEP1R1, CNN1, CNN3, CNOT2, CNOT7, CNTRL, COL5A1, COL6A3, COL7A1, COL8A1, CORO1C, COX20, CPAP, CPQ, CPSF2, CPSF3, CRABP2, CREB1, CRMP1, CRTAC1, CSGALNACT2, CTCF, CTDSPL2, CUL4B, CWC22, CYP2U1, DCAF13, DCAF7, DCBLD2, DCLK2, DCPH1, DDX20, DENND5B, DHX35, DHX9, DIPK2A, DMBX1, DNAJB5, DNM1L, DNMT1, DOCK4, DONSON, DPH5, DPP6, DST, DTL, DUSP7, E2F6, EDRF1, EFNB3, EGR2, EGR3, EML6, EMSY, EMX2, ENC1, ENOX1, EPHA7, EPM2A, EPM2AIP1, ERV3-1, EXTL2, EYA2, EZH2, FADS1, FAM222A, FANCA, FANCB, FAP, FAT1, FBN1, FBXO11, FBXO5, FCHSD2, FCMR, FGFR1, FKBP14, FKBP7, FLRT1, FLVCR1, FMN1, FMNL3, FNDC3A, FNDC3B, FOXL2NB, FRS2, FRY, G3BP1, GCLC, GDNF, GFI1, GGH, GGPS1, GLS, GMPS, GNAO1, GOLIM4, GOLM2, GPATCH2L, GPC2, GPC6, GPR176, GPRASP2, GSDMA, GTF2IRD2, GTF2IRD2B, GXYLT1, H1-1, H2AC21, H2AC7, H2AZ1, H2BC3, H2BC5, H2BC7, H2BC8, H3C8, HDGFL3, HECTD2, HEG1, HERC5, HERC6, HES1, HEXB, HEY2, HHIP, HIC1, HIPK2, HMCES, HMGB1, HMGN2, HMOX1, HNRNPA0, HNRNPA1, HNRNPD, HNRNPH3, HNRNPLL, HNRNPUL2, HOMER1, HOXC8, HOXD10, HOXD11, HOXD8, HOXD9, HS3ST3A1, HSPH1, HYKK, IFT52, IFT88, IGF2BP1, IGFBP4, IGFBP7, ILDR2, ILF3, ING1, INTS6L, INTS7, IPO7, IRF2BP2, IRF8, IRS1, ITGAV, ITPKB, ITPR2, JAKMIP2, JARID2, JMJD1C, KDM1A, KDM4A, KDM5B, KHDRBS1, KHK, KIAA0753, KIF20A, KIF22, KIRREL1, KLF10, KLHL22, KLRG1, KNOP1, KPNA3, L2HGDH, LANCL2, LBH, LEF1, LFNG, LIX1L, LMNB1, LNPEP, LRFN5, LRRC20, LRRC8B, LRRN4CL, LYRM4, M6PR, MAF, MAFB, MAN2A1, MAP1A, MAPRE2, MARCKS, MARCKSL1, MB21D2, MCIDAS, MCM7, MDK, ME3, MECOM, MEIS2, MEOX2, METTL16, METTL21A, MEX3B, MFAP4, MICOS10, MLLT11, MLLT3, MMP16, MRGPRF, MRPL1, MSC, MSH2, MSX2, MTAP, MTFR2, MYH10, MYLIP, MYNN, N4BP2, NAGK, NASP, NBAS, NBL1, NCAPD2, NCAPD3, NCBP1, NDUFAF6, NEIL2, NEMP1, NES, NFYA, NID2, NPAS3, NR1D2, NR2F2, NRCAM, NRG2, NRIP3, NRP2, NTN1, NUCKS1, NUSAP1, NXPE3, NXPH3, OSBPL1A, OSBPL6, OSBPL8, OSGEPL1, OSR1, PANK1, PARD6G, PARP8, PASK, PATL2, PBX3, PCDH10, PCDH19, PCDH9, PCNA, PCNX4, PCSK5, PDE10A, PDE3A, PDE7A, PDPN, PEG10, PGM2L1, PGR, PHF21B, PHGDH, PHIP, PIBF1, PIK3CG, PIK3R3, PIMREG, PIPOX, PKD2L1, PLAU, PLEKHA8, PLK2, PLPP1, PLXDC1, PLXDC2, PMEPA1, PMS1, PNMA1, POC1A, POC5, POLE3, POLR2B, PPAT, PPIG, PPIL4, PPP1CC, PPP1R12A, PRDM1, PRDM6, PRIM1, PRR11, PRRX1, PSIP1, PTCH1, PTCH2, PTDSS1, PTGES, PTMA, PTPN21, QKI, QSER1, QTMAN, R3HDM1, RAB23, RAB30, RAB31, RAB34, RAI14, RAP2B, RBBP4, RBM11, RBM4, RBM4B, RCBTB2, REEP3, REV1, RFX3, RFX5, RGS10, RIC1, RMND1, RNF139, RNF144A, RNF168, RNF24, RPAIN, RRM2, RSRC1, RUMY1, RUMY2, RUMY3, RUMY4, RUNX1T1, SAE1, SAMTOR, SAYSD1, SCAF8, SCAMP5, SCRN1, SDK2, SEL1L, SENP6, SEPTIN2, SESN3, SETBP1, SFXN2, SH2B3, SHF, SHROOM4, SIPA1L1, SKA2, SLC16A2, SLC18B1, SLC2A13, SLC39A6, SLFN11, SLFN13, SMAD5, SMARCA5, SMARCC1, SMC1A, SMC3, SNCA, SOCS5, SP3, SP4, SPRED1, SPRED2, SRSF1, SRSF3, SSH1, SSX2IP, ST3GAL2, ST6GAL2, STAT1, STC2, STMN1, STMP1, STOX2, STT3B, SUV39H2, SYDE2, SYNCRIP, SYT11, TACC3, TADA1, TANC1, TBC1D31, TBX3, TCAF1, TCEANC2, TCERG1, TCF7, TEAD2, TEF, TENM3, TENM4, TFAM, TFAP2C, TGFB3, THADA, THBS1, THNSL1, TIGAR, TIGD1, TIMP2, TIPIN, TMEM120B, TMEM123, TMEM185B, TMEM200B, TMEM237, TMEM65, TMEM97, TMX4, TNPO1, TNRC6B, TOP2B, TOX, TP53BP1, TP53BP2, TP53I11, TPGS2, TPR, TRDMT1, TRIM44, TRIM45, TRMT1L, TRNT1, TSHZ3, TSTD2, TTC3, TTLL5, TTYH3, TUBB2B, TUT4, TVP23C, TWSG1, UBP1, USP1, USP37, USP49, USP8, VEZF1, VIM, VOPP1, VPS13B, WASF1, WASF3, WDR62, WNT2, YEATS2, ZBTB35, ZDHHC17, ZEB2, ZFAND4, ZFP36L1, ZFP37, ZFP69B, ZFP91, ZFTA, ZGRF1, ZNF117, ZNF219, ZNF250, ZNF267, ZNF32, ZNF33A, ZNF33B, ZNF345, ZNF362, ZNF367, ZNF397, ZNF407, ZNF462, ZNF484, ZNF496, ZNF503, ZNF536, ZNF608, ZNF616, ZNF649, ZNF703, ZNF713, ZNF724, ZNF786, ZNF790, ZNF793, ZNF84, ZNF860, ZRANB3, ZZZ3

Column: DataSheet_1.docx-2-Genes_with_overlapping_WT1_AR_peak_in_promoter_regions
Genes (62): ACVRL1, AMOTL2, APTX, BAHCC1, BCL6, C1RL, CCAR2, CDC40, COL7A1, CREB1, CROCC, DARS1, DENND6A, DNAJA1, DPP3, DUSP1, E2F6, EIF2D, EOGT, FANCA, FAP, FBLIM1, FKBP5, GADD45B, GPR146, HMOX1, IL1R1, IRF2BP2, ITGA5, ITPKC, JSRP1, LAMP1, LYPD3, METTL27, MFAP4, NBPF10, NBPF19, NCOR2, NFKBIA, NOTCH2NLA, NOTCH2NLC, OSMR, PGM2L1, PHLDB1, PKP3, PLEKHG2, RPL37, S100A2, SCGB1A1, SIPA1, SMARCA2, SPIRE2, SPON2, STAT3, SYNC, SYS1, TBX3, THBS1, TPRG1, UBC, WASF1, ZFYVE16
